Paper: PMC9611763 (part 2 of 2)
Source: Rummagene, which extracts columns of genes from supplementary tables. Genes are given as human symbols even where the study used another organism, and not in the table's order.

Column: mmc7.xlsx-Human_C-Unnamed_3; mmc5.xlsx-Fig_4_Human_clusters-Unnamed_7
Caption: Multimedia component 7
Genes (91): A2M, ACTB, ALDOA, ALDOC, ANXA1, ASS1, C1QB, CALM3, CALR, CCDC80, CCN2, CFI, CFL1, COL1A2, COL5A1, COMP, CRYZ, DDAH1, DSTN, EEF2, EIF4A1, ENO1, F13A1, FBLN7, FLNA, FRZB, FSTL1, FTL, GAPDH, GBE1, GOT2, GPI, GSN, GSTO1, GSTP1, GYG1, HNRNPA2B1, HNRNPK, HSPA1B, HSPB1, HSPE1, INHBA, LDHA, LDHB, LGALS3, LTBP1, MDH1, MIF, MYL12B, MYOC, NBL1, NUCB2, PAM, PARK7, PCMT1, PDIA3, PDIA6, PEBP1, PGAM1, PGK1, PKM, PLS3, PPIA, PPIB, PRDX4, PRDX6, PRKCSH, PSMA7, RNH1, S100A13, SELENBP1, SERPINB1, SKP1, SOD1, SPP1, SRPX2, TALDO1, THBS1, TIMP1, TKT, TNFRSF11B, TNXB, TPI1, ULBP2, VIM, WARS1, YWHAB, YWHAE, YWHAG, YWHAQ, YWHAZ

Column: mmc7.xlsx-Human_C-Unnamed_4; mmc5.xlsx-Fig_4_Human_clusters-Unnamed_8
Caption: Multimedia component 7
Genes (36): AMBP, ANXA5, APOD, ARHGDIA, C1QC, CCL2, CD109, CD55, CEP152, CHI3L2, CLU, COL6A2, COL9A2, DBI, EZR, FBLN1, GDF10, GDI1, GDI2, HBB, HP, HPX, HSP90AB1, ITIH4, ITIH5, OLFML1, PCLO, PCOLCE2, PFN1, PLXDC2, PPBP, PRSS1, QSOX1, TSSK4, VASN, VCAM1

Column: mmc7.xlsx-Human_C-Unnamed_5; mmc5.xlsx-Fig_4_Human_clusters-Unnamed_10
Caption: Multimedia component 7
Genes (28): ANXA2, ARG1, C3, CASP14, CAT, DSC1, DSG1, DSP, FABP5, FLG, FLG2, FSCN1, HAL, HRNR, HSPA5, IGFBP3, JUP, LGALS7, MELTF, P4HB, PKP1, SBSN, SEMA3D, SERPINB12, TGFB1, TGM1, TXN, VCP

Column: mmc7.xlsx-Human_C-Unnamed_6; mmc5.xlsx-Fig_4_Human_clusters-Unnamed_11
Caption: Multimedia component 7
Genes (15): CCN1, CFHR1, CTSB, CTSD, CTSS, DCD, EEF1G, H1-3, NME1, NPC2, ORM1, PSAP, SERPINI1, SH3BGRL, TNFRSF12A

Column: mmc7.xlsx-Human_C-Unnamed_7
Caption: Multimedia component 7
Genes (9): AKR1A1, GNPDA1, IDH1, KPRP, NQO2, POF1B, POSTN, TGM3, VCL

Column: mmc7.xlsx-Human_C-Unnamed_8
Caption: Multimedia component 7
Genes (9): ANGPTL7, BCAT1, CALU, COL5A2, FABP3, FDPS, FTH1, FUT1, LCN2

Column: mmc7.xlsx-Human_IC-Unnamed_1; mmc5.xlsx-Fig_4_Human_clusters-Unnamed_13
Caption: Multimedia component 7
Genes (271): A2M, ACTA2, ACTB, ACTN4, AEBP1, AK1, AKR1A1, ALDOA, ALDOC, AMBP, ANG, ANGPTL2, ANGPTL7, ANXA5, APOA1, APOC1, APOD, APOE, ARHGDIA, ASS1, B2M, BCAT1, BGN, C1QA, C1QB, C1QC, C3, C4B, CALM3, CALML5, CALR, CALU, CAP1, CAPG, CCL14, CCL2, CCN1, CCN2, CCN5, CD55, CDH1, CFD, CFH, CFL1, CFP, CHAD, CHI3L1, CHI3L2, CHST3, CILP, CILP2, CLEC3A, CLEC3B, CLIC1, CLIC4, CLSTN1, CLU, COL11A1, COL11A2, COL14A1, COL18A1, COL6A1, COL6A2, COL6A3, COL9A2, COL9A3, CP, CPE, CRIP1, CRTAC1, CRYZ, CSF1, CSPG4, CST3, CSTB, CTHRC1, CTSB, CTSZ, CXCL12, CYTL1, DBI, DDAH1, DEFA1, DPT, DSC3, DSTN, ECM1, EEF1A1, EEF1G, EEF2, EFEMP1, EFNA1, EIF4A1, ENO1, EZR, F13A1, FABP3, FABP5, FBLN7, FDPS, FGA, FLNA, FN1, FSCN1, FSTL1, FTH1, FTL, GALNT2, GAPDH, GBE1, GDF10, GDI1, GDI2, GLO1, GLOD4, GNPDA1, GOLM1, GPI, GPX3, GSN, GSTO1, GSTP1, HEXB, HNRNPA2B1, HNRNPD, HNRNPK, HP, HSP90AA1, HSP90B1, HSPA1B, HSPA5, HSPA8, ICAM1, IDH1, IGFBP2, IGFBP3, IGFBP5, IGFBP6, IGLL5, INHBA, ISLR, LCN2, LDHA, LDHB, LECT2, LGALS1, LGALS3, LGALS7, LOX, LTBP1, LTBP2, LYZ, MDH1, ME1, MELTF, MFGE8, MIA, MIF, MRPL38, MSN, MYL12B, MYL6, MYOC, NAMPT, NBL1, NME1, NQO2, NUCB1, OGN, OMD, ORM1, P4HB, PAM, PAPOLA, PARK7, PCMT1, PCOLCE, PCOLCE2, PDIA3, PDIA4, PDIA6, PEBP1, PFN1, PGAM1, PGK1, PGM1, PKM, PKP1, PLEC, PLG, PLS3, POSTN, PPARD, PPBP, PPIA, PPIB, PPIC, PRDX1, PRDX2, PRDX4, PRDX5, PRDX6, PRG4, PRKCSH, PSAP, PSMA4, PSMA7, PYGB, QSOX1, RARRES2, RBP4, RCN3, RNASE1, RNASE4, RNH1, RPL10A, RPS28, S100A11, SAA1, SAA4, SCRG1, SDC4, SDF4, SELENBP1, SEMA3A, SERPINA1, SERPINA3, SERPINA5, SERPINB1, SERPINE1, SERPINF1, SERPING1, SH3BGRL, SH3BGRL3, SKP1, SOD1, SOD3, SPARC, SRGN, SUSD5, TALDO1, TGFB1, TGFBI, TGM1, THBS4, TIMP1, TIMP2, TKT, TNFRSF11B, TNFRSF12A, TPI1, TSSK4, TUBA1A, TXN, TXNDC5, UBA52, UBE2V1, UGP2, ULBP2, VASN, VCL, VIM, WARS1, WDR1, XYLT1, YWHAB, YWHAE, YWHAG, YWHAQ, YWHAZ, ZBTB18

Column: mmc7.xlsx-Human_IC-Unnamed_2; mmc5.xlsx-Fig_4_Human_clusters-Unnamed_14
Caption: Multimedia component 7
Genes (37): ACAN, AKR1B1, CEP152, COL12A1, COL15A1, COL1A2, COMP, CTSL, CXCL8, FBLN1, FGFBP2, H1-3, H2AZ2, H2BC18, H3-3A, H4C1, HSPE1, HTRA1, IQGAP1, LRP1, LTBP3, LUM, MATN3, MGP, MMP1, MMP10, MMP14, MMP3, MSMP, RCN1, SEMA3D, SLC60A2, SPP1, THBS1, TNXB, VCAM1, VTN

Column: mmc7.xlsx-Human_IC-Unnamed_3; mmc5.xlsx-Fig_4_Human_clusters-Unnamed_16
Caption: Multimedia component 7
Genes (31): APCS, ARG1, CASP14, CAT, CCDC80, CDSN, COL10A1, CTSD, CTSS, DSC1, DSG1, DSP, FBN1, FLG, FLG2, FMOD, GANAB, HAL, HAPLN1, HBA1, HBB, HPX, HRNR, JUP, KPRP, MATN2, NUCB2, POF1B, PRELP, SBSN, SERPINB12

Column: mmc7.xlsx-Human_IC-Unnamed_4; mmc5.xlsx-Fig_4_Human_clusters-Unnamed_15
Caption: Multimedia component 7
Genes (27): ABI3BP, C1S, CCL20, CCL5, CFB, COL16A1, COL1A1, COL2A1, COL3A1, EDIL3, EMILIN1, FNDC1, GRN, HSPG2, LMNA, LMNB2, MMP13, OLFML1, PLA2G2A, PTX3, SERPINE2, SLPI, SMOC2, SOD2, TNC, TNFAIP6, VIT

Column: mmc7.xlsx-Human_IC-Unnamed_5
Caption: Multimedia component 7
Genes (12): ANXA1, ANXA2, CD109, COL5A2, ECRG4, FRZB, GYG1, HSPB1, MAN1A1, PCLO, S100A13, VCP

Column: mmc7.xlsx-Human_IC-Unnamed_6
Caption: Multimedia component 7
Genes (8): C1R, CFI, IGFBP7, ITIH5, MMP2, NPC2, S100A6, TGM3

Column: mmc7.xlsx-Human_IC-Unnamed_7
Caption: Multimedia component 7
Genes (6): AGRN, CD44, COL9A1, EFEMP2, MYH9, SRPX2

Column: mmc7.xlsx-Human_IC-Unnamed_8
Caption: Multimedia component 7
Genes (5): CFHR1, COL5A1, DNAJC3, FUT1, GOT2

Column: mmc7.xlsx-Human_CD-Unnamed_1; mmc5.xlsx-Fig_4_Human_clusters-Unnamed_18
Caption: Multimedia component 7
Genes (197): A2M, ACAN, AEBP1, AKR1B1, ALDOC, AMBP, ANG, ANGPTL2, ANGPTL7, ANXA5, APCS, APOC1, APOD, APOE, ARG1, ASS1, BGN, C1QA, C1QB, C1QC, C4B, CALM3, CALU, CCL14, CCL2, CCL5, CCN1, CCN2, CCN5, CD109, CD55, CFD, CFH, CFHR1, CFI, CFP, CHAD, CHI3L1, CHI3L2, CHST3, CILP, CILP2, CLEC3A, CLEC3B, CLSTN1, COL11A1, COL11A2, COL14A1, COL15A1, COL16A1, COL18A1, COL1A2, COL2A1, COL5A1, COL5A2, COL6A1, COL6A2, COL6A3, COL9A2, COL9A3, COMP, CPE, CRIP1, CRTAC1, CSF1, CSPG4, CTHRC1, CTSL, CTSZ, CXCL12, CXCL8, CYTL1, DCN, DEFA1, DPT, DSC3, DSG1, ECRG4, EFEMP1, EFEMP2, EFNA1, EMILIN1, F13A1, FAP, FBLN1, FBLN7, FBN1, FDPS, FGA, FGFBP2, FLG2, FMOD, FN1, FRZB, FSTL1, GALNT2, GBE1, GDF10, GDI1, GOT2, GPX3, GRN, GSN, GSTP1, GYG1, HAPLN1, HEXB, HNRNPD, HP, HPX, HSP90AB1, HSPG2, HTRA1, IDH1, IGFBP2, IGFBP5, IGFBP6, IGLL5, INHBA, ISLR, ITIH4, LECT2, LGALS3, LOX, LTBP1, LTBP2, LTBP3, LUM, LYZ, MATN2, MATN3, MFGE8, MGP, MIA, MRPL38, MSMP, MSN, MYOC, NAMPT, NQO2, NUCB1, NUCB2, OGN, OLFML1, OMD, P4HB, PAPOLA, PCLO, PCOLCE, PCOLCE2, PGM1, PPBP, PPIB, PPIC, PRELP, PRG4, QSOX1, RARRES2, RBP4, RCN3, RNASE1, RNASE4, RPS28, SAA4, SCRG1, SDC4, SDF4, SELENBP1, SEMA3A, SEMA3D, SERPINA1, SERPINA3, SERPINE1, SERPINF1, SH3BGRL, SH3BGRL3, SKP1, SLPI, SOD1, SOD3, SPARC, SPP1, STC2, TGFB1, TGFBI, TGM3, THBS4, TIMP1, TIMP2, TNFRSF11B, TNFRSF12A, TNXB, VASN, VCAM1, VTN, XYLT1, ZBTB18

Column: mmc7.xlsx-Human_CD-Unnamed_2; mmc5.xlsx-Fig_4_Human_clusters-Unnamed_20
Caption: Multimedia component 7
Genes (82): ACTA2, ACTB, AGRN, ALDOA, ANXA1, ANXA2, APOA1, BCAT1, CALML5, CAP1, CASP14, CFL1, CLIC1, CSTB, CTSB, CTSD, DNAJC3, EEF1A1, EEF1G, EEF2, EIF4A1, ENO1, FLG, FLNA, GAPDH, GDI2, GPI, GSTO1, H1-3, H2AZ2, H2BC18, H3-3A, H4C1, HAL, HNRNPA2B1, HSPA1B, HSPA8, HSPB1, ICAM1, IGFBP3, LDHA, LGALS1, LGALS7, LMNA, MDH1, ME1, MIF, MMP13, MYL12B, MYL6, PARK7, PDIA3, PDIA6, PGAM1, PGK1, PKM, PKP1, PLEC, POF1B, PPIA, PRDX1, PRDX2, PRDX5, PSMA4, PSMA7, S100A11, SBSN, SERPINB1, SERPINB12, SRPX2, TGM1, TKT, TUBA1A, TXN, UBA52, VCP, WARS1, YWHAB, YWHAE, YWHAG, YWHAQ, YWHAZ

Column: mmc7.xlsx-Human_CD-Unnamed_3; mmc5.xlsx-Fig_4_Human_clusters-Unnamed_21
Caption: Multimedia component 7
Genes (40): ABI3BP, ARHGDIA, B2M, C1R, C1S, C3, CCL20, CFB, CLU, COL1A1, COL3A1, CST3, CTSS, DSC1, DSP, FABP5, FNDC1, FTH1, GANAB, HNRNPK, HRNR, JUP, MMP1, MMP14, NBL1, NPC2, PSAP, PTX3, RNH1, SAA1, SERPINE2, SERPING1, SOD2, SUSD5, TALDO1, THBS1, TNC, TNFAIP6, UBE2V1, WDR1

Column: mmc7.xlsx-Human_CD-Unnamed_4; mmc5.xlsx-Fig_4_Human_clusters-Unnamed_19; mmc5.xlsx-Fig_4_Human_clusters-Unnamed_23
Caption: Multimedia component 7
Genes (22): CD44, CDH1, CEP152, CHRDL2, COL12A1, DCD, DSTN, EDIL3, FABP3, IGFBP7, LMNB2, MAN1A1, MMP2, PAM, PCMT1, PLA2G2A, RCN1, SERPINA5, SMOC1, TSSK4, TXNDC5, VIT

Column: mmc7.xlsx-Human_CD-Unnamed_5
Caption: Multimedia component 7
Genes (16): ACTN4, CAPG, EZR, HBA1, HSP90AA1, LCN2, MMP10, MMP3, MYH9, ORM1, PDIA4, PNP, PRDX6, RPL10A, SLC60A2, ULBP2

Column: mmc7.xlsx-Human_CD-Unnamed_6; mmc5.xlsx-Fig_4_Human_clusters-Unnamed_22
Caption: Multimedia component 7
Genes (15): AKR1A1, CAT, CCDC80, CDSN, CLIC4, CP, DBI, GLO1, ITIH5, KPRP, PEBP1, S100A13, SMOC2, SRGN, TPI1

Column: mmc7.xlsx-Human_CD-Unnamed_7
Caption: Multimedia component 7
Genes (13): AHNAK, AK1, CALR, DDAH1, HBB, HSP90B1, IQGAP1, LRP1, MELTF, PFN1, PLS3, PLXDC2, PPARD

Column: mmc7.xlsx-Human_CD-Unnamed_8
Caption: Multimedia component 7
Genes (11): CRYZ, ECM1, FTL, FUT1, GNPDA1, HSPE1, LDHB, POSTN, PRDX4, SERPINI1, VIM

Column: mmc7.xlsx-Human_CD-Unnamed_9
Caption: Multimedia component 7
Genes (6): COL10A1, FSCN1, HSPA5, PRSS1, PYGB, VCL

Column: mmc7.xlsx-Human_CD-Unnamed_10
Caption: Multimedia component 7
Genes (5): COL9A1, GOLM1, NME1, PLG, PRKCSH

Column: mmc7.xlsx-Human_ICD-Unnamed_1
Caption: Multimedia component 7
Genes (293): A2M, ACAN, ACTA2, ACTB, ACTN4, AEBP1, AGRN, AHNAK, AK1, AKR1A1, AKR1B1, ALDOA, ALDOC, AMBP, ANG, ANGPTL2, ANGPTL7, ANXA1, ANXA2, ANXA5, APCS, APOA1, APOC1, APOD, APOE, ARG1, ARHGDIA, ASS1, B2M, BCAT1, BGN, C1QA, C1QB, C1QC, C4B, CALM3, CALR, CALU, CAP1, CAPG, CAT, CCL14, CCL2, CCN1, CCN2, CCN5, CD109, CDSN, CEP152, CFD, CFH, CFHR1, CFL1, CFP, CHAD, CHI3L1, CHST3, CILP, CILP2, CLEC3A, CLEC3B, CLIC1, CLIC4, COL11A1, COL11A2, COL14A1, COL18A1, COL1A2, COL2A1, COL6A1, COL6A2, COL6A3, COL9A1, COL9A3, COMP, CRIP1, CRTAC1, CRYZ, CSPG4, CSTB, CTHRC1, CTSL, CXCL12, CYTL1, DBI, DCN, DEFA1, DNAJC3, DPT, DSC3, DSG1, DSP, DSTN, ECM1, EDIL3, EEF1A1, EEF2, EFEMP1, EFEMP2, EFNA1, EIF4A1, EMILIN1, ENO1, EZR, F13A1, FABP3, FABP5, FAP, FBLN1, FBLN7, FBN1, FDPS, FGA, FGFBP2, FLG, FLNA, FMOD, FN1, FSCN1, FSTL1, FTH1, FTL, GALNT2, GAPDH, GBE1, GDF10, GDI1, GDI2, GLO1, GLOD4, GNPDA1, GOLM1, GOT2, GPI, GPX3, GSN, GSTO1, GSTP1, GYG1, H2BC18, H4C1, HAL, HAPLN1, HNRNPA2B1, HRNR, HSP90AA1, HSP90B1, HSPA1B, HSPA5, HSPA8, HSPG2, HTRA1, ICAM1, IDH1, IGFBP2, IGFBP3, IGFBP5, IGFBP6, IGLL5, INHBA, ISLR, JUP, LDHA, LDHB, LECT2, LGALS1, LGALS3, LMNB2, LOX, LTBP1, LTBP2, LTBP3, LUM, LYZ, MATN2, MDH1, ME1, MELTF, MFGE8, MGP, MIA, MIF, MMP10, MMP13, MMP14, MRPL38, MSN, MYL12B, MYOC, NME1, NQO2, NUCB1, NUCB2, OGN, OMD, P4HB, PAPOLA, PARK7, PCLO, PCMT1, PCOLCE, PCOLCE2, PDIA3, PDIA4, PDIA6, PEBP1, PFN1, PGAM1, PGK1, PGM1, PKM, PKP1, PLG, PLS3, PLXDC2, PNP, POF1B, PPBP, PPIA, PPIB, PPIC, PRDX1, PRDX2, PRDX4, PRDX5, PRDX6, PRG4, PRKCSH, PSMA7, PYGB, QSOX1, RARRES2, RBP4, RCN1, RCN3, RNASE1, RNASE4, RNH1, RPS28, S100A11, S100A13, SAA1, SAA4, SDC4, SDF4, SELENBP1, SERPINA1, SERPINA3, SERPINB1, SERPINB12, SERPINE1, SERPINF1, SH3BGRL, SH3BGRL3, SKP1, SOD1, SOD3, SPARC, SPP1, SRGN, STC2, TALDO1, TGFB1, TGFBI, TGM1, THBS4, TIMP1, TIMP2, TKT, TNFRSF11B, TNFRSF12A, TNXB, TPI1, TSSK4, TUBA1A, TXN, TXNDC5, UBA52, UGP2, ULBP2, VASN, VCL, VIM, VTN, WARS1, WDR1, XYLT1, YWHAB, YWHAE, YWHAG, YWHAQ, YWHAZ, ZBTB18

Column: mmc7.xlsx-Human_ICD-Unnamed_2; mmc5.xlsx-Fig_4_Human_clusters-Unnamed_27
Caption: Multimedia component 7
Genes (28): CASP14, CDH1, CHI3L2, CLU, COL10A1, COL12A1, CPE, DSC1, HEXB, HP, HPX, HSP90AB1, HSPB1, ITIH4, LRP1, MYL6, OLFML1, PAM, PLA2G2A, PPARD, PRELP, SBSN, SEMA3A, SERPINA5, SERPINI1, SLPI, SUSD5, VIT

Column: mmc7.xlsx-Human_ICD-Unnamed_3; mmc5.xlsx-Fig_4_Human_clusters-Unnamed_28
Caption: Multimedia component 7
Genes (22): ABI3BP, C1R, C1S, CCDC80, CCL20, CFB, CFI, COL5A1, CST3, CTSZ, KPRP, LCN2, MAN1A1, MMP1, MMP2, POSTN, PSMA4, PTX3, SERPINE2, SOD2, TNC, TNFAIP6

Column: mmc7.xlsx-Human_ICD-Unnamed_4; mmc5.xlsx-Fig_4_Human_clusters-Unnamed_26
Caption: Multimedia component 7
Genes (17): CLSTN1, CP, CXCL8, DDAH1, ECRG4, FRZB, H2AZ2, H3-3A, HNRNPD, HSPE1, MATN3, MMP3, NAMPT, NBL1, S100A6, SCRG1, SRPX2

Column: mmc7.xlsx-Human_ICD-Unnamed_5; mmc5.xlsx-Fig_4_Human_clusters-Unnamed_29
Caption: Multimedia component 7
Genes (16): C3, CD44, COL3A1, CSF1, CTSB, CTSD, CTSS, DCD, EEF1G, IGFBP7, MSMP, NPC2, ORM1, PSAP, UBE2V1, VCP

Column: mmc7.xlsx-Human_ICD-Unnamed_6
Caption: Multimedia component 7
Genes (11): CHRDL2, COL15A1, COL5A2, FLG2, GRN, H1-3, HBA1, HBB, MYH9, SEMA3D, SMOC2

Column: mmc7.xlsx-Human_ICD-Unnamed_7
Caption: Multimedia component 7
Genes (8): COL1A1, IQGAP1, LMNA, PRSS1, RPL10A, SLC60A2, TGM3, THBS1

Column: mmc7.xlsx-Human_ICD-Unnamed_8
Caption: Multimedia component 7
Genes (7): CALML5, CD55, FNDC1, FUT1, ITIH5, PLEC, VCAM1

Column: mmc4.xlsx-Bovine_summary-Unnamed_0; mmc4.xlsx-Bovine_C_v_N-Unnamed_0; mmc4.xlsx-Bovine_IC_v_N-Unnamed_0; mmc4.xlsx-Bovine_CD_v_N-Unnamed_0; mmc4.xlsx-Bovine_ICD_v_N-Unnamed_0; and 3 more
Caption: Multimedia component 4
Genes (393): ABI3BP, ACAN, ACTA2, ACTB, ACTN4, ACTR3, ADAMTSL4, ADM, AEBP1, AHNAK, AHSG, AK1, AKR1A1, ALDH9A1, ALDOA, ALDOC, ALYREF, ANGPTL1, ANP32A, ANXA1, ANXA2, ANXA8, APOD, APOE, APP, ARCN1, ARHGDIA, ATP10A, ATP5F1A, B2M, B4GALT4, BGN, BLVRB, BMP1, C1QA, C1QB, C1QC, C1R, C1S, C3, C4A, C9, CALM1, CALR, CALU, CAPG, CAPN2, CCDC80, CCN1, CCN2, CD109, CD14, CD9, CFB, CFI, CFL1, CGREF1, CHAD, CHADL, CHI3L1, CHRDL2, CHST11, CILP2, CKAP4, CLEC11A, CLEC3A, CLEC3B, CLIC4, CLSTN1, CLTA, CLU, CNMD, CNPY2, COL11A1, COL11A2, COL12A1, COL14A1, COL15A1, COL16A1, COL1A1, COL1A2, COL2A1, COL3A1, COL5A1, COL6A1, COL6A2, COL6A3, COL9A1, COL9A2, COL9A3, COMP, COPB2, COPE, CPXM1, CSPG4, CTHRC1, CTSB, CTSV, CYTL1, DAG1, DBI, DCN, DDAH1, DDX39B, DPYSL2, DSTN, ECM1, EDIL3, EEF1A1, EEF1D, EEF2, EFEMP1, EFEMP2, EFNA1, EGFR, EIF4B, EIF5A, ELN, EMILIN1, ENO1, ENPP2, EPYC, ERP29, ERP44, EZR, FABP5, FBLN1, FBLN7, FBN1, FBN2, FKBP10, FKBP9, FLNB, FLNC, FMOD, FN1, FRZB, FSCN1, FSTL1, FUBP1, GALNT2, GANAB, GAPDH, GAS6, GDF6, GDI1, GDI2, GLG1, GOLIM4, GOT2, GPC1, GPI, GREM1, GRN, GSN, GSTM2, GSTP1, H1-3, H2AC14, H2AC6, H2AZ1, H2BC18, H3-7, H4C4, HAPLN1, HAPLN3, HDGF, HMGB1, HNRNPA1, HNRNPA2B1, HNRNPA3, HNRNPD, HNRNPK, HP, HSP90AA1, HSP90AB1, HSP90B1, HSPA1B, HSPA5, HSPA8, HSPE1, HSPG2, HTRA1, IDH1, IGF2, IGFBP3, IGFBP4, IGFBP5, IGFBP6, IGFBP7, INHBA, ITM2B, LAMA4, LAMC1, LASP1, LCN2, LDHA, LDHB, LECT2, LGALS1, LGALS3, LMNA, LMNB1, LMNB2, LOX, LOXL2, LOXL3, LTBP1, LTBP2, LTBP4, LTF, LUM, MAN1A1, MAP4, MATN1, MATN2, MATN3, MATN4, MDH1, ME1, MELTF, MFAP2, MFGE8, MGP, MIA, MIF, MMP1, MMP14, MMP2, MMP3, MMP9, MSN, MYL6, NAGA, NEK11, NID2, NME2, NPC2, NPTX2, NT5E, NUCB1, NUCB2, NUCKS1, NUCLEOLIN, OAT, OGN, OLFML3, ORM1, P4HA2, P4HB, PAM, PARK7, PCBP1, PCMT1, PCOLCE, PDGFRL, PDIA3, PDIA4, PDIA6, PEBP1, PFN1, PGAM1, PGD, PGK1, PGLYRP1, PGM1, PGM3, PKM, PLAUR, PLCD1, PLEC, PLOD1, PLOD2, PLOD3, PLXDC2, PNP, PPIA, PPIB, PRDX1, PRDX2, PRDX4, PRDX5, PRDX6, PRG4, PRKCSH, PROS1, PTGDS, PTMA, PTMS, PTX3, PXYLP1, PYGL, QSOX1, RAN, RARRES2, RBMX, RBP4, RCN1, RCN3, RNASE4, RPL10A, RPL12, RPLP2, RPS12, RPS18, RPS19, RPS21, RPS27A, RPS28, RPS3, RPSA, RRBP1, RUSC1, S100A1, S100A2, S100A4, SCG5, SCIN, SCRG1, SCUBE2, SCUBE3, SCYL1, SDC4, SDF4, SEMA3C, SERPINB1, SERPINE1, SERPINE2, SERPING1, SERPINH1, SET, SFPQ, SH3BGRL3, SMOC1, SMOC2, SOD1, SOD2, SOD3, SPARC, SPON1, SPP1, SRPX2, SRSF1, SRSF2, ST13, STC2, SULF2, SUMO2, SUSD5, TALDO1, TARS1, TGFB2, THBS1, THBS2, THBS4, TIMP1, TIMP2, TKT, TMA7, TMSB4X, TNC, TNFRSF11B, TNFRSF12A, TNFRSF6B, TPI1, TPM3, TPT1, TWSG1, TXN, TXNDC5, UBA1, UBE2N, UGP2, VASN, VCAM1, VCAN, VEGFA, VEZF1, VIM, VIT, WDR1, XYLT1, YBX1, YIPF3, YWHAB, YWHAE, YWHAG, YWHAH, YWHAQ, YWHAZ, ZFR2, ZNF74, ZXDC

Column: mmc4.xlsx-Human_summary-Unnamed_0; mmc4.xlsx-Human_C_v_N-Unnamed_0; mmc4.xlsx-Human_IC_v_N-Unnamed_0; mmc4.xlsx-Human_CD_v_N-Unnamed_0; mmc4.xlsx-Human_ICD_v_N-Unnamed_0; and 3 more
Caption: Multimedia component 4
Genes (409): A2M, ABI3BP, ACAN, ACTA2, ACTB, ACTN4, AEBP1, AGRN, AHNAK, AK1, AKR1A1, AKR1B1, ALDOA, ALDOC, AMBP, ANG, ANGPTL2, ANGPTL7, ANXA1, ANXA2, ANXA5, APCS, APOA1, APOC1, APOD, APOE, ARG1, ARHGDIA, ASS1, B2M, BCAT1, BGN, C1QA, C1QB, C1QC, C1R, C1S, C3, C4B, CALM3, CALML5, CALR, CALU, CAP1, CAPG, CASP14, CAT, CCDC80, CCL14, CCL2, CCL20, CCL5, CCN1, CCN2, CCN5, CD109, CD44, CD55, CDH1, CDSN, CEP152, CFB, CFD, CFH, CFHR1, CFI, CFL1, CFP, CHAD, CHI3L1, CHI3L2, CHRDL2, CHST3, CILP, CILP2, CLEC3A, CLEC3B, CLIC1, CLIC4, CLSTN1, CLU, COL10A1, COL11A1, COL11A2, COL12A1, COL14A1, COL15A1, COL16A1, COL18A1, COL1A1, COL1A2, COL2A1, COL3A1, COL5A1, COL5A2, COL6A1, COL6A2, COL6A3, COL9A1, COL9A2, COL9A3, COMP, CP, CPE, CRIP1, CRTAC1, CRYZ, CSF1, CSPG4, CST3, CSTB, CTHRC1, CTSB, CTSD, CTSL, CTSS, CTSZ, CXCL12, CXCL8, CYTL1, DBI, DCD, DCN, DDAH1, DEFA1, DNAJC3, DPT, DSC1, DSC3, DSG1, DSP, DSTN, ECM1, ECRG4, EDIL3, EEF1A1, EEF1G, EEF2, EFEMP1, EFEMP2, EFNA1, EIF4A1, EMILIN1, ENO1, EZR, F13A1, FABP3, FABP5, FAP, FBLN1, FBLN7, FBN1, FDPS, FGA, FGFBP2, FLG, FLG2, FLNA, FMOD, FN1, FNDC1, FRZB, FSCN1, FSTL1, FTH1, FTL, GALNT2, GANAB, GAPDH, GBE1, GDF10, GDI1, GDI2, GLO1, GLOD4, GNPDA1, GOLM1, GOT2, GPI, GPX3, GRN, GSN, GSTO1, GSTP1, GYG1, H1-3, H2AZ2, H2BC18, H3-3A, H4C1, HAL, HAPLN1, HBA1, HBB, HEXB, HNRNPA2B1, HNRNPD, HNRNPK, HP, HPX, HRNR, HSP90AA1, HSP90AB1, HSP90B1, HSPA1B, HSPA5, HSPA8, HSPB1, HSPE1, HSPG2, HTRA1, ICAM1, IDH1, IGFBP2, IGFBP3, IGFBP5, IGFBP6, IGFBP7, IGLL5, INHBA, IQGAP1, ISLR, ITIH4, ITIH5, JUP, KPRP, LCN2, LDHA, LDHB, LECT2, LGALS1, LGALS3, LGALS7, LMNA, LMNB2, LOX, LRP1, LTBP1, LTBP2, LTBP3, LUM, LYZ, MAN1A1, MATN2, MATN3, MDH1, ME1, MELTF, MFGE8, MGP, MIA, MIF, MMP1, MMP10, MMP13, MMP14, MMP2, MMP3, MRPL38, MSMP, MSN, MYH9, MYL12B, MYL6, MYOC, NAMPT, NBL1, NME1, NPC2, NQO2, NUCB1, NUCB2, OGN, OLFML1, OMD, ORM1, P4HB, PAM, PAPOLA, PARK7, PCLO, PCMT1, PCOLCE, PCOLCE2, PDIA3, PDIA4, PDIA6, PEBP1, PFN1, PGAM1, PGK1, PGM1, PKM, PKP1, PLA2G2A, PLEC, PLG, PLS3, PLXDC2, PNP, POF1B, POSTN, PPARD, PPBP, PPIA, PPIB, PPIC, PRDX1, PRDX2, PRDX4, PRDX5, PRDX6, PRELP, PRG4, PRKCSH, PRSS1, PSAP, PSMA4, PSMA7, PTX3, PYGB, QSOX1, RARRES2, RBP4, RCN1, RCN3, RNASE1, RNASE4, RNH1, RPL10A, RPS28, S100A11, S100A13, S100A6, SAA1, SAA4, SBSN, SCRG1, SDC4, SDF4, SELENBP1, SEMA3A, SEMA3D, SERPINA1, SERPINA3, SERPINA5, SERPINB1, SERPINB12, SERPINE1, SERPINE2, SERPINF1, SERPING1, SERPINI1, SH3BGRL, SH3BGRL3, SKP1, SLC60A2, SLPI, SMOC1, SMOC2, SOD1, SOD2, SOD3, SPARC, SPP1, SRGN, SRPX2, STC2, SUSD5, TALDO1, TGFB1, TGFBI, TGM1, TGM3, THBS1, THBS4, TIMP1, TIMP2, TKT, TNC, TNFAIP6, TNFRSF11B, TNFRSF12A, TNXB, TPI1, TSSK4, TUBA1A, TXN, TXNDC5, UBA52, UBE2V1, UGP2, ULBP2, VASN, VCAM1, VCL, VCP, VIM, VIT, VTN, WARS1, WDR1, XYLT1, YWHAB, YWHAE, YWHAG, YWHAQ, YWHAZ, ZBTB18

Column: mmc5.xlsx-Fig_3_Bovine_clusters-Unnamed_24
Caption: Multimedia component 5
Genes (231): ABI3BP, ACAN, ACTA2, ACTB, ACTR3, AEBP1, AHNAK, AK1, ANGPTL1, ANXA1, ANXA2, ANXA8, APOE, ARCN1, ATP10A, B2M, B4GALT4, BGN, BMP1, C1QB, C3, C4A, C9, CALM1, CALR, CALU, CCN1, CD14, CHAD, CHADL, CILP2, CKAP4, CLEC11A, CLEC3A, CLEC3B, CLTA, CLU, CNMD, CNPY2, COL11A1, COL11A2, COL12A1, COL14A1, COL16A1, COL3A1, COL5A1, COL6A1, COL6A2, COL6A3, COL9A2, COMP, COPB2, COPE, CPXM1, CSPG4, CTHRC1, CTSV, CYTL1, DAG1, DCN, DDAH1, EEF1A1, EEF1D, EEF2, EFEMP2, EIF4B, EMILIN1, EPYC, ERP29, ERP44, FABP5, FBLN7, FKBP10, FKBP9, FLNB, FLNC, FMOD, FRZB, GANAB, GAPDH, GDF6, GDI2, GLG1, GNPTAB, GOLIM4, GOT2, GREM1, GRN, GSTM2, HDGF, HMGB1, HNRNPA1, HNRNPA2B1, HNRNPA3, HNRNPD, HNRNPK, HP, HSP90B1, HSPA1B, HSPA5, HSPA8, HSPE1, HTRA1, IDH1, IGF2, IGFBP5, IGFBP6, IGFBP7, INHBA, ITM2B, LAMA4, LASP1, LCN2, LECT2, LGALS1, LGALS3, LMNA, LMNB1, LMNB2, LOXL2, LOXL3, LTBP2, LTBP4, LTF, LUM, MAN1A1, MAP4, MATN1, MATN2, MDH1, MELTF, MFGE8, MIF, MMP1, MMP14, MMP3, MYL6, NAGA, NID2, NME2, NPC2, NUCB1, NUCB2, NUCKS1, NUCLEOLIN, OAT, OGN, P4HA2, P4HB, PCBP1, PCMT1, PCOLCE, PDGFRL, PDIA3, PDIA4, PDIA6, PGLYRP1, PLAUR, PLCD1, PLEC, PLOD2, PLOD3, PPIB, PRDX1, PRDX4, PRG4, PRKCSH, PTMA, PTMS, PYGL, QSOX1, RAN, RARRES2, RBMX, RBP4, RCN1, RCN3, RNASE4, RPL10A, RPLP2, RPS12, RPS18, RPS19, RPS21, RPS28, RPS3, RPSA, RRBP1, S100A1, S100A4, SCIN, SCUBE3, SCYL1, SDC4, SDF4, SERPINE1, SERPINE2, SERPINH1, SET, SFPQ, SMOC1, SMOC2, SOD3, SPON1, SRSF1, SRSF2, SUMO2, TGFB2, THBS1, THBS2, THBS4, TIMP1, TIMP2, TMA7, TNFRSF11B, TNFRSF12A, TNFRSF6B, TPM3, TWSG1, TXNDC5, UGP2, VASN, VCAM1, VCAN, VEGFA, VIM, VIT, WDR1, YBX1, ZFR2, ZXDC

Column: mmc5.xlsx-Fig_4_Human_clusters-Unnamed_25
Caption: Multimedia component 5
Genes (294): A2M, ACAN, ACTA2, ACTB, ACTN4, AEBP1, AGRN, AHNAK, AK1, AKR1A1, AKR1B1, ALDOA, ALDOC, AMBP, ANG, ANGPTL2, ANGPTL7, ANXA1, ANXA2, ANXA5, APCS, APOA1, APOC1, APOD, APOE, ARG1, ARHGDIA, ASS1, B2M, BCAT1, BGN, C1QA, C1QB, C1QC, C4B, CALM3, CALR, CALU, CAP1, CAPG, CAT, CCL14, CCL2, CCN1, CCN2, CCN5, CD109, CDSN, CEP152, CFD, CFH, CFHR1, CFL1, CFP, CHAD, CHI3L1, CHST3, CILP, CILP2, CLEC3A, CLEC3B, CLIC1, CLIC4, COL11A1, COL11A2, COL14A1, COL18A1, COL1A2, COL2A1, COL6A1, COL6A2, COL6A3, COL9A1, COL9A3, COMP, CRIP1, CRTAC1, CRYZ, CSPG4, CSTB, CTHRC1, CTSL, CXCL12, CYTL1, DBI, DCN, DEFA1, DNAJC3, DPT, DSC3, DSG1, DSP, DSTN, ECM1, EDIL3, EEF1A1, EEF2, EFEMP1, EFEMP2, EFNA1, EIF4A1, EMILIN1, ENO1, EZR, F13A1, FABP3, FABP5, FAP, FBLN1, FBLN7, FBN1, FDPS, FGA, FGFBP2, FLG, FLNA, FMOD, FN1, FSCN1, FSTL1, FTH1, FTL, GALNT2, GAPDH, GBE1, GDF10, GDI1, GDI2, GLO1, GLOD4, GNPDA1, GNPTAB, GOLM1, GOT2, GPI, GPX3, GSN, GSTO1, GSTP1, GYG1, H2BC18, H4C1, HAL, HAPLN1, HNRNPA2B1, HRNR, HSP90AA1, HSP90B1, HSPA1B, HSPA5, HSPA8, HSPG2, HTRA1, ICAM1, IDH1, IGFBP2, IGFBP3, IGFBP5, IGFBP6, IGLL5, INHBA, ISLR, JUP, LDHA, LDHB, LECT2, LGALS1, LGALS3, LMNB2, LOX, LTBP1, LTBP2, LTBP3, LUM, LYZ, MATN2, MDH1, ME1, MELTF, MFGE8, MGP, MIA, MIF, MMP10, MMP13, MMP14, MRPL38, MSN, MYL12B, MYOC, NME1, NQO2, NUCB1, NUCB2, OGN, OMD, P4HB, PAPOLA, PARK7, PCLO, PCMT1, PCOLCE, PCOLCE2, PDIA3, PDIA4, PDIA6, PEBP1, PFN1, PGAM1, PGK1, PGM1, PKM, PKP1, PLG, PLS3, PLXDC2, PNP, POF1B, PPBP, PPIA, PPIB, PPIC, PRDX1, PRDX2, PRDX4, PRDX5, PRDX6, PRG4, PRKCSH, PSMA7, PYGB, QSOX1, RARRES2, RBP4, RCN1, RCN3, RNASE1, RNASE4, RNH1, RPS28, S100A11, S100A13, SAA1, SAA4, SDC4, SDF4, SELENBP1, SERPINA1, SERPINA3, SERPINB1, SERPINB12, SERPINE1, SERPINF1, SH3BGRL, SH3BGRL3, SKP1, SOD1, SOD3, SPARC, SPP1, SRGN, STC2, TALDO1, TGFB1, TGFBI, TGM1, THBS4, TIMP1, TIMP2, TKT, TNFRSF11B, TNFRSF12A, TNXB, TPI1, TSSK4, TUBA1A, TXN, TXNDC5, UBA52, UGP2, ULBP2, VASN, VCL, VIM, VTN, WARS1, WDR1, XYLT1, YWHAB, YWHAE, YWHAG, YWHAQ, YWHAZ, ZBTB18
